Paper: PMC7281782
Source: Rummagene, which extracts columns of genes from supplementary tables. Genes are given as human symbols even where the study used another organism, and not in the table's order.

Column: mmc2.xlsx-Related_to_Figure_1-Gene_Symbol
Caption: of less than 0.05 between RA SMs and healthy control macrophages (Figure 1A and **Table S5**)  Table S5. Global Gene Expression Analysis in Synovial Fluid Macrophages from RA Patients and Control, Related to Figure 1
Genes (1334): AAMP, ABCA1, ABCA7, ABCC6, ABCE1, ABCG1, ABHD12, ABHD5, ABL2, ABR, ABTB1, ACKR3, ACOT11, ACOT4, ACOT9, ACP2, ACP4, ACP5, ACSL3, ACSS1, ACTB, ACTG1, ACTR10, ACTR1B, ACTR5, ADA, ADAM9, ADAP2, ADCK1, ADCK2, ADCK5, ADCY3, ADCY9, ADD3, ADGRA2, ADGRE1, ADGRE3, ADHFE1, ADM, AFF3, AGAP3, AGK, AGTRAP, AIP, AKNA, AKR7A3, ALAD, ALCAM, ALDH18A1, ALDH1A1, ALDOC, ALG9, ALKBH4, ALPP, AMDHD2, ANKRD12, ANKRD17, ANKRD37, ANKRD50, ANKRD9, ANTXR1, ANXA2, AOAH, AP1B1, AP1G2, AP3S1, AP5B1, APAF1, APOBEC3H, APOE, ARAP1, ARHGAP1, ARHGAP10, ARHGAP22, ARHGAP27, ARHGAP31, ARHGAP45, ARHGEF1, ARHGEF18, ARHGEF2, ARHGEF40, ARID5B, ARL1, ARL11, ARL4A, ARL6IP4, ARL8B, ARMCX2, ARMCX6, ARRB2, ARRDC1, ARSG, ASB13, ASF1B, ATF5, ATG14, ATG16L2, ATIC, ATL3, ATP1A1, ATP1B3, ATP2A2, ATP2C1, ATP5MJ, ATP6V0A1, ATP6V1E2, ATP8B2, AUH, AVPI1, AXL, AZU1, B3GALNT1, B3GNT8, BBS4, BCAR3, BCAT1, BCL11A, BCL2, BCL2L1, BHLHE40, BICRAL, BMP2K, BPNT2, BRD3, BRICD5, BST1, BTBD6, BTF3, BTG3, C12orf76, C14orf93, C17orf58, C1QB, C1QC, C1orf115, C3AR1, C6orf89, CAB39L, CABIN1, CACNA2D3, CALCOCO1, CALR, CALU, CAMK2G, CAMKMT, CAMP, CAMSAP1, CAMSAP2, CAMTA1, CANX, CAPN10, CAPN3, CAPS, CARD16, CARD9, CARM1, CARS2, CASP1, CASP2, CAT, CBFB, CBL, CBLL1, CBX4, CCBE1, CCDC28B, CCDC69, CCDC77, CCDC88B, CCM2, CCNB1IP1, CCNDBP1, CCNYL1, CD101, CD1D, CD2, CD200, CD244, CD276, CD2BP2, CD300LF, CD33, CD40, CD47, CD48, CD69, CD72, CD74, CD79B, CD81, CD83, CD84, CD9, CDA, CDC42EP3, CDCP1, CDH23, CDK2, CDK5RAP1, CDK6, CDKN1A, CDKN1C, CDKN2D, CDR2L, CEACAM1, CELA1, CEP152, CEP250, CEP63, CERT1, CES4A, CFL2, CFP, CHAF1B, CHD7, CHD9, CHMP1B, CIB1, CIDEB, CIITA, CIRSR, CITED4, CLDN14, CLDND2, CLEC1B, CLEC4F, CLEC4G, CLEC5A, CLIC1, CLMB, CLRN3, CLTCL1, CMKLR2, CMTM4, CNFN, CNOT9, CNPY3, COA5, COG1, COG2, COG4, COL8A2, COL9A2, COLEC12, COMMD9, COP1, COPB1, COPS7A, COQ6, COQ8A, COQ8B, CORO1A, COXFA4L3, CPED1, CPPED1, CPVL, CRACDL, CRACR2B, CRCP, CRISPLD2, CSAD, CSF1R, CSF3R, CSRP1, CSTA, CSTB, CTNNA1, CTNND1, CTNS, CTSB, CTSH, CTSL, CTSS, CTTNBP2NL, CUTC, CXCL16, CXCL8, CXCL9, CYB5D2, CYFIP1, CYLC2, CYP2S1, CYP4F22, CYSTM1, CYTH1, DAB2, DARS1, DBP, DCAF11, DCLRE1C, DDAH2, DDHD2, DDIAS, DDX21, DDX28, DDX39A, DDX51, DECR1, DEGS1, DELE1, DENND10, DENND1B, DENND1C, DENND2B, DENND6B, DEPDC5, DESI2, DFFB, DGCR2, DHDH, DHPS, DHRS12, DHRS3, DHX57, DIPK2A, DMAC2, DMC1, DMXL2, DNAJB11, DNAJB9, DNAJC3, DNASE1L1, DNASE2, DNTTIP1, DOCK10, DOK7, DONSON, DPEP2, DPF2, DPH5, DRAM1, DRAXIN, DSC2, DSE, DTNA, DTWD2, DUS2, DUSP22, DUSP3, DUSP6, DUT, DXO, DYNLT5, DYRK1B, ECH1, ECI1, ECSIT, EEF1D, EEF2K, EEIG2, EHD4, EIF2AK4, EIF2D, EIF3E, EIF3F, EIF3H, EIF3L, EIF3M, EIF4E3, EIF4EBP2, EIF4G2, ELF2, ELMOD3, ELOVL3, EML4, EMP1, ENG, ENGASE, ENO1, ENOSF1, ENPP2, ENPP4, EOLA2, EPAS1, EPHB4, EPHX1, EPM2AIP1, ERCC1, ERGIC1, ERICH1, ERLEC1, ERP29, ETV5, EXOC5, F2RL1, FAAH, FAM110A, FAM111A, FAM114A1, FAM117A, FAM124B, FAM193A, FAM20A, FAM3C, FAM78A, FAM8A1, FASN, FBN2, FBP1, FBXL5, FCAR, FCGR1A, FCGR2B, FCHO1, FCRLB, FEN1, FES, FGD3, FICD, FITM1, FKBP14, FKBP1A, FKRP, FLOT1, FLVCR2, FLYWCH1, FMC1, FMNL3, FMO5, FN1, FOLR3, FOXC2, FPR3, FRA10AC1, FRAT1, FUT7, FUT8, FUZ, FZD5, G3BP2, GABBR1, GAL3ST4, GALE, GALM, GALNT14, GAS2L3, GAS6, GBA1, GBA2, GBGT1, GFOD1, GGA3, GIMAP1, GIMAP2, GIPC1, GK, GLA, GLIPR1, GLRX, GLUL, GMPPB, GMPR2, GNA12, GNG10, GNPDA1, GNPTG, GON4L, GOT1, GPI, GPNMB, GPR137B, GPR183, GPR27, GPRIN3, GSAP, GSDME, GSE1, GSN, GSS, GSTCD, GSTM1, GSTO1, GTF2IRD1, GUSB, HABP4, HACL2, HAGHL, HAL, HAUS2, HAUS4, HAVCR2, HBB, HDAC8, HDAC9, HEBP2, HECTD2, HELQ, HERC3, HES4, HES6, HEXIM2, HHEX, HLA-DMA, HLA-DOA, HLA-DPA1, HLA-DRA, HMGN1, HNRNPA1, HNRNPU, HPRT1, HPS1, HSCB, HSD3B7, HSH2D, HSP90B1, HSPA1L, HSPA5, ICAM4, IDH2, IDS, IDUA, IFFO1, IFI30, IGBP1, IGF2BP3, IKBIP, IL11RA, IL16, IL17RD, IL18BP, IL21R, IL2RG, IL4I1, IL7R, IMMP2L, IMPA2, INF2, ING1, ING4, INIP, INPP5D, INTS15, IPCEF1, IRAG2, IRF2BPL, ITGA3, ITGAE, ITGAL, ITGAV, ITGB5, ITIH4, ITPKA, JAML, JHY, JOSD1, JUNB, KAT2A, KAT8, KBTBD11, KBTBD8, KCNJ8, KCTD15, KCTD9, KDELR2, KDM4A, KIAA0319L, KIAA0513, KIF1B, KIF23, KLC1, KLF13, KLF6, KLF9, KLHL18, KLHL21, KLHL8, KMT2A, KMT5A, KRAS, KRT9, KYAT3, L3MBTL3, LACTB, LAIR1, LAIR2, LAMB3, LDHA, LDLRAD4, LDLRAP1, LEAP2, LEP, LETMD1, LGALS12, LGALS2, LGMN, LHFPL2, LILRA1, LILRB4, LILRB5, LIMA1, LIMD2, LITAF, LMNA, LMO4, LMOD3, LONRF1, LPAR5, LRFN4, LRP3, LRRC42, LRRC47, LRRK2, LTB4R, LUC7L3, LUZP1, LYPD2, LYST, MAF, MAFB, MAN1C1, MAN2A2, MAN2C1, MAP1LC3B, MAP1S, MAP2K3, MAP2K6, MAP2K7, MAP3K4, MAP3K8, MAP4K3, MAPK13, MAPK6, MAPKAP1, MAPKAPK5, MARCHF2, MAU2, MBD4, MCL1, MCM6, MCM8, MCOLN2, MDC1, MEGF9, MEN1, MERTK, METRNL, METTL25B, METTL9, MGAT2, MGAT4A, MGST1, MIB2, MID1IP1, MIGA2, MIIP, MIMS2, MLKL, MLLT6, MNDA, MPP1, MPP3, MPP7, MPST, MPZL2, MRAS, MRI1, MRPL10, MRPL45, MRPL48, MRPL55, MRPS27, MS4A4A, MSR1, MSRB1, MTA1, MTARC1, MTFP1, MTHFD1L, MTHFD2, MTMR11, MTMR2, MTMR3, MTO1, MTURN, MUC1, MUC21, MXD3, MYB, MYCBP, MYG1, MYO1C, MYO1F, MYOF, MYOM1, MYPOP, MZT1, N4BP2, NAAA, NACA, NADSYN1, NAGPA, NAMPT, NAP1L5, NAT14, NAV1, NBPF11, NBPF3, NCAPD2, NCOA1, NCOA4, NDUFAF5, NECAB3, NECTIN2, NEK11, NEK4, NEK8, NEXN, NFAM1, NFATC2IP, NIBAN1, NIBAN2, NID1, NIN, NLRP1, NLRP8, NLRX1, NME3, NMNAT1, NMNAT3, NMRAL1, NOA1, NOL12, NOTCH2, NPC1, NPC2, NPEPL1, NPLOC4, NR1H3, NRAS, NRIP3, NRP1, NRP2, NSD3, NSUN5, NTNG2, NUAK2, NUBPL, NUDT16L1, NUDT9, NUP210, NUP214, NUP42, NXPE3, OAS1, OCIAD1, ODF2, OLFML2B, OLR1, OPLAH, OPRL1, OPTN, OSBPL3, OSBPL7, OTULIN, OXA1L, OXER1, OXLD1, OXSR1, P2RX4, P2RX7, P2RY13, P4HA2, P4HTM, PACSIN2, PADI4, PAICS, PALM, PAN2, PANK2, PAPSS2, PAQR4, PAQR7, PARVG, PBX2, PCBP2, PCDHGB4, PCED1A, PCED1B, PCGF1, PCMTD1, PCMTD2, PDE6G, PDGFB, PDIA6, PDK4, PDLIM7, PEA15, PECR, PELI1, PELI2, PEX11B, PFKM, PFKP, PGD, PGK1, PGM3, PHACTR1, PHB2, PHF20, PHKA2, PI4K2A, PID1, PIGA, PIGV, PIGX, PIGZ, PIK3CD, PIK3R6, PILRA, PIM1, PIM3, PIR, PISD, PITPNB, PJA1, PKM, PKN1, PLA2G15, PLA2G2D, PLAGL2, PLAU, PLBD1, PLCB2, PLCD1, PLCXD1, PLEKHA7, PLEKHG2, PLIN3, PLIN5, PLK1, PLOD3, PLTP, PLXDC2, PLXNA1, PLXNA3, PMAIP1, PMM1, PMP22, PNISR, PNKD, PNMA1, PNMA5, PNN, PNOC, PNP, PNPLA1, PNPLA2, POFUT1, POLDIP3, POLG2, POLR1D, PORCN, POU2F2, PPARG, PPIL1, PPIP5K1, PPM1F, PPOX, PPP1R12B, PPP2R2B, PPP2R5A, PPP2R5B, PQBP1, PRAM1, PRDM8, PRDX1, PRDX4, PRELID3A, PRICKLE1, PRKAG2, PRKCB, PRKCH, PRKCQ, PRKCSH, PRMT2IP, PRNP, PROS1, PRPS1, PRPS2, PRR5L, PRSS21, PRXL2C, PSD3, PSMC1, PSMC2, PSMD12, PSMD14, PSRC1, PSTPIP1, PTEN, PTGDR2, PTGR1, PTGR2, PTK2B, PTP4A2, PTP4A3, PTPN7, PTPRE, PTPRO, PTRH2, PTTG2, PURG, PUS7, PWP1, QPRT, QTRT2, RAB11FIP1, RAB11FIP4, RAB1A, RAB24, RAB27A, RAB37, RAB3D, RAB3IL1, RAB3IP, RAB42, RAB5A, RAB7B, RABL3, RAC1, RAC2, RALA, RALGDS, RAP2A, RAPGEF1, RAPGEF6, RAPH1, RARS1, RASAL2, RASGRP2, RASGRP3, RASGRP4, RASSF1, RASSF2, RAVER1, RAX2, RB1, RBCK1, RBL1, RBM3, RBM6, RBMX2, RBP7, RBPJ, RBSN, RCAN3, RCL1, RCSD1, RDH5, RECQL5, RFLNB, RFX7, RFXANK, RGCC, RGL1, RGS1, RGS12, RGS14, RGS2, RHEB, RHOC, RILPL2, RIN1, RIPOR2, RITA1, RNASE1, RNF123, RNF220, RNF24, RNF44, ROGDI, RPGRIP1, RPH3A, RPIA, RPL13, RPL13A, RPL17, RPL22, RPL28, RPL32, RPL34, RPL4, RPL5, RPP25L, RPS29, RPS3A, RPS6KA1, RPUSD4, RRAGC, RRAGD, RRBP1, RSPH3, RSRP1, RTCA, RTN3, RXRG, SAMD1, SAP30L, SAXO6, SCD, SCEL, SCLT1, SCNN1D, SDC4, SDHAF1, SDHAF3, SDS, SDSL, SEC11A, SEC14L1, SEH1L, SEL1L3, SELL, SEMA4D, SERPINB10, SERPINB2, SERPINH1, SETDB1, SFMBT1, SFSWAP, SFTPD, SFXN1, SFXN5, SGF29, SGPL1, SH2B1, SH2D3C, SH3BP4, SHPK, SHROOM1, SIAH2, SIGIRR, SIK3, SIN3B, SIPA1L2, SIRPD, SIRPG, SKP2, SLAMF1, SLAMF6, SLAMF8, SLAMF9, SLC11A2, SLC12A6, SLC15A2, SLC18B1, SLC1A4, SLC22A15, SLC24A4, SLC25A13, SLC25A14, SLC25A19, SLC25A20, SLC25A25, SLC25A39, SLC2A1, SLC35A1, SLC35E1, SLC35F5, SLC37A4, SLC39A8, SLC3A2, SLC40A1, SLC43A3, SLC44A2, SLC45A3, SLC45A4, SLC46A2, SLC48A1, SLC4A5, SLC4A7, SLC5A8, SLC66A2, SLC6A13, SLC7A5, SLC7A6OS, SLC9A6, SLCO2B1, SLCO4A1, SLITRK4, SMAD3, SMAD5, SMAD6, SMAD7, SMARCC2, SMARCD3, SMDT1, SMIM14, SMIM7, SMNDC1, SMOX, SNAP23, SNAP25, SNAPC2, SNN, SNRNP70, SNX1, SNX21, SNX8, SOS2, SOX4, SP1, SPAG11A, SPAG9, SPATA6, SPIRE1, SPN, SPOCK1, SPP1, SPPL2A, SPRED1, SPRED2, SPTSSA, SPTY2D1, SQLE, SREBF1, SRPK2, SSBP2, ST13, ST14, ST3GAL1, ST7, STAMBPL1, STARD5, STARD8, STAT3, STAU1, STEAP3, STIM1, STN1, STX10, STX16, STX4, SUGP1, SULT1A1, SULT1A2, SUMO2, SUMO3, SUPT4H1, SWAP70, SYF2, SYNCRIP, SYTL1, SYVN1, SZRD1, TAB1, TACC3, TAF15, TAF1C, TAF1L, TAF5, TALDO1, TANC1, TAS2R39, TAX1BP3, TBC1D16, TBC1D17, TBC1D32, TCF12, TCF7L2, TCHP, TDRD9, TEPSIN, TESC, TFAP4, TGM2, THAP7, THEM4, THEMIS2, THOP1, THRA, THYN1, TIFA, TIMM29, TK2, TKT, TLE4, TM2D2, TM2D3, TM9SF4, TMED9, TMEM101, TMEM109, TMEM129, TMEM131L, TMEM14A, TMEM154, TMEM158, TMEM175, TMEM185B, TMEM267, TMEM39B, TMEM42, TMEM51, TMEM52B, TMEM69, TMEM80, TMEM8B, TMEM91, TMT1B, TMTC2, TNFAIP2, TNFRSF10B, TNFRSF21, TNFRSF8, TNK2, TNRC6B, TNS1, TNS3, TOMM40, TP53I11, TP53INP2, TPI1, TRAF3IP3, TRAF5, TRIB1, TRIM41, TRIM47, TRIM5, TRIM56, TRIM69, TRIM74, TRIP10, TRIP6, TRIR, TRIT1, TRPV2, TSEN34, TSPAN32, TSPYL2, TTC21A, TTLL4, TTYH2, TUBA1A, TUBA1B, TUBA4A, TUBB, TUBB6, TUBG1, TUBGCP6, TUFT1, TWF2, TXK, TXNRD2, TYMP, TYSND1, UAP1L1, UBE2A, UBE2E3, UBE2O, UBQLN1, UBXN1, UBXN11, UFSP2, UGCG, UNC119, UNC5B, UPK3A, UQCRB, USP15, USP19, USP21, USP48, UTP18, UTP4, UTRN, UTY, VAC14, VASH1, VAT1, VDAC1, VDR, VEGFB, VILL, VIPR1, VKORC1L1, VNN1, VNN2, VOPP1, VPS26B, VPS36, VPS37C, VPS52, VSIG4, VSIR, WBP1, WDR1, WDR37, WDR5, WDR54, WDR59, WDR74, WDSUB1, WLS, WNT5B, WRAP73, YPEL3, YWHAH, YWHAQ, ZBTB16, ZCCHC24, ZDHHC1, ZDHHC5, ZDHHC9, ZFP36L2, ZFTRAF1, ZG16B, ZHX3, ZMIZ1, ZNF106, ZNF217, ZNF223, ZNF248, ZNF266, ZNF280D, ZNF3, ZNF33B, ZNF358, ZNF408, ZNF446, ZNF467, ZNF483, ZNF581, ZNF589, ZNF609, ZNF699, ZNF763, ZNF784, ZPR1, ZSCAN16, ZSCAN2, ZSCAN9, ZWILCH, ZXDC
